Paper: PMC10067570
Gene lists read by software from the paper's tables and supplementary files (Rummagene). Names were converted to human gene symbols, whatever the organism studied; row order is not kept.

Column: fonc-13-1133013.nxml--Cancer
Caption: microenvironment conducive to tumor growth and may contribute to the development of CRC ( **Table 1**)  Effects of NLR inflammasomes in cancerNLRC3ProtectionAggravationNLRC4NLRP3NLRP1No effects
Genes (9): NLRP6 NOD2 NLRC4 NAIP NLRP12 NLRP1 NLRP3 NLRC5 NOD1
